Paper: PMC11403799
Gene lists read by software from the paper's tables and supplementary files (Rummagene). Names were converted to human gene symbols, whatever the organism studied; row order is not kept.

Column: 13287_2024_Article_3820.nxml-Table_3-Proteins
Genes (24): AMBP, APOB, APOE, APOL1, APOM, APP, BCAN, C3, C4A, C5, CD55, F2, FGA, FGB, FGG, GPC1, LRP1, NCAN, PLG, RELN, SERPINF2, SERPING1, TTR, VTN

Column: 13287_2024_Article_3820.nxml-Table_4-Betweenness
Genes (15): A2M, ACTC1, AGRN, APOA1, APP, C3, CNTN2, COL1A2, FGFR2, LRP1, MMP2, MSN, NCAM1, NTM, PLG

Column: 13287_2024_Article_3820.nxml-Table_4-Unnamed_3
Genes (15): A2M, ACTG1, APOA1, APOE, APP, C1QA, C3, C4A, C5, COL1A2, F2, FGA, FGB, FGG, PLG
